Paper: PMC11724631
Gene lists read by software from the paper's tables and supplementary files (Rummagene). Names were converted to human gene symbols, whatever the organism studied; row order is not kept.

Column: jir-18-251.nxml-Table_1-Genes
Genes (7): NEDD4L, GPX4, KRAS, SESN2, MT-CO2, CXCL2, TNFAIP3
